Paper: PMC1950528
Gene lists read by software from the paper's tables and supplementary files (Rummagene). Names were converted to human gene symbols, whatever the organism studied; row order is not kept.

Column: 1471-2105-8-275.nxml--G1
Caption: We directly merge 12 (respectively, 1**4**)  Common cancer signature genesGene SymbolCOX7A1CXCL12ALDH1A1SELPCD36CSRP1C9orf61MYH11LTC4SDEFA4CLEC3BTEKFXYD1ABCA8CBX7TNXA///TNXBSH3BP5CA4FBXO9GABARAPL1ADH1BPTGDS
Genes (19): ARPC1B BAZ1B BOP1 CCT3 CKAP4 DNMT1 FOXM1 GGCT HMGA1 KIF14 MAP3K11 MARCKSL1 PON2 POSTN RAB13 RECQL SIPA1L3 SUB1 TYMS

Column: 1471-2105-8-275.nxml--Unnamed_3
Genes (21): ABCA8 ADH1B ALDH1A1 CA4 CBX7 CD36 CLEC3B COX7A1 CSRP1 CXCL12 DEFA4 ENTREP1 FBXO9 FXYD1 GABARAPL1 LTC4S MYH11 PTGDS SELP SH3BP5 TEK
